Paper: PMC12240986 (part 3 of 4)
Source: Rummagene, which extracts columns of genes from supplementary tables. Genes are given as human symbols even where the study used another organism, and not in the table's order.

Column: Table1.xls-Table_S2-Unnamed_70
Genes (34): HSD17B3 ADSS1 SLC44A3 BCHE GPC4 ADIPOR1 CHKB UGDH PDHA1 MCCC2 CYCS ALDOC PRDX2 UGT2B15 SPTLC3 POM121 MTRR ABCA8 PIK3CD DIS3 UGT2B4 EXT2 POLR1A COX17 SEC13 ACSBG2 MYRIP ADPRM PTGS2 CYP2E1 PYCR3 ALG12 MMAA NCOR1

Column: Table1.xls-Table_S2-Unnamed_71
Genes (33): GSR UQCRH HSD17B3 MBOAT2 MANBA ST3GAL3 NUDT14 GCH1 GSTZ1 GGT7 ECD PTEN ADCY9 PARP8 ATP5F1B HS2ST1 CARM1 PISD NDUFA8 RPS5 NUDT9 NUP62 PFKM STARD3 ADA RNF123 MGLL PIKFYVE UGT2B17 PFKFB1 KIF5B UGT8 POLR3B

Column: Table1.xls-Table_S2-Unnamed_72
Genes (33): HACD3 ENTPD8 HSD17B7 CFP PPT1 MINPP1 DIO1 B3GAT1 ENTPD4 COQ3 GNG3 SPHK1 ACSS2 GPD2 POM121C COX6B1 RUFY1 ST6GALNAC3 DLD PPIE ADPGK NDUFA11 PLD2 CKM IDH3B GNE ETNK2 HS3ST3A1 UGT2B15 LEP NADK2 RGL1 CTPS1

Column: Table1.xls-Table_S2-Unnamed_73
Genes (31): OSBPL10 ST3GAL4 ARNT PANK1 TNS1 RXRA PRKAA2 OPA1 COX8A OAZ1 CHST9 RAN B4GALT2 HACL1 ITPA ACER2 ATP5F1C PCYT1B NEU1 MDH1 WBP11 HK2 ACAT1 SLC52A1 RRM2 AOC3 PITPNB POLE2 PLEKHA3 INHBC OMD

Column: Table1.xls-Table_S2-Unnamed_74
Genes (31): ACAD9 PDE8A PLA2G4A TNFRSF21 FUT8 IDUA PCSK1 FDXR GFPT1 SLC37A1 CTSE GBA1 IL4I1 PLA1A ATP6V1F GPAT2 PLD1 CRAT AOC2 POLR1C HSD17B4 MMACHC TIPE3 NUP98 SEH1L SLC2A2 ENPP3 SLC26A2 GLRX ACLY SLC25A11

Column: Table1.xls-Table_S2-Unnamed_75
Genes (31): SRD5A3 CBLIF INPP5J NMNAT2 ETFDH GNPAT TIAM2 B3GNT7 TTR AWAT2 NEU4 TYMS CHERP DMTN TKT HK3 NDUFAF3 LCAT NUP107 COX7B2 ACY3 PRKAB2 MBOAT4 ACACB MIOX PDE9A ATP5ME RPS16 ARSJ POLE4 SLCO1B1

Column: Table1.xls-Table_S2-Unnamed_76
Genes (31): PANK4 KLF1 PLA2G2D ENPP7 ACER3 TCN1 ST3GAL2 RPS19 ADCY1 CGA ALOX5AP PDHB VCAN MIGA2 HDGF ATP6V0A2 RRM1 CRLS1 CD36 NUP35 PLIN2 PDE1B CNDP2 MPDU1 EXOC3 ALG3 IMPDH2 GAPDH TIPE1 NDUFV2 DIMT1

Column: Table1.xls-Table_S2-Unnamed_77
Genes (31): UQCRB COX14 ALG11 SLC35B2 PFAS RFK ATP6AP2 RRM2 GNPDA2 RBM22 HLCS MORC2 TPI1 ATP5MF GPC3 GSTT2B ECI2 MED22 BCAT2 CYP27A1 GPD1L PIK3C3 NUDT9 SLC29A1 PRKACG PIK3R3 ARSI XPO7 GPD2 PIP5K1C NCAN

Column: Table1.xls-Table_S2-Unnamed_78
Genes (30): PIK3R4 SDHD ATP6V0D1 NT5E CACNB2 GCDH POMT1 SYNJ2 EXOC7 FPGT POLR3D MKRN1 RAB14 SRRT BCAR3 NDUFB7 GSTM1 HSD17B4 COX5A ENO2 DCTPP1 PDXK BAAT PRKD1 B3GALT6 POLD1 PLA2R1 ANKRD1 PGAM2 ACAN

Column: Table1.xls-Table_S2-Unnamed_79
Genes (29): GPAM CYP2J2 SMOX INPP5F LPCAT1 UPP1 KCNC2 FADS1 GDA B4GALT5 PRKACG NEU1 HSPA5 OSBPL6 BCO1 ACSL5 FLAD1 RPL18A GYS2 LCK IDH2 G6PC1 COX6A2 NT5C3A PSMC5 TGS1 FFAR4 GSTM5 CYC1

Column: Table1.xls-Table_S2-Unnamed_80
Genes (29): HSDL2 CGB5 SACM1L FADS2 COX6A1 NDUFB1 ACSL1 B4GALT3 TFDP2 PEX11G POLD2 ASAH2 GSTM3 AGPAT5 DSE PLBD1 FDX1 SLC5A5 MCCC2 CTRC DPYS SLC19A3 FBP1 GNGT2 ME1 MTX2 NOP14 NT5C1B LIPE

Column: Table1.xls-Table_S2-Unnamed_81
Genes (29): MME VDAC3 PTDSS1 HS3ST6 PIK3CA ADSS1 CHSY1 NAXE POLE PI4KA ALDH1L2 GNG8 CYP2J2 SPTSSB HADHB DPYD FDFT1 SLCO1A2 RTRAF PGM2L1 ADORA2B MXI1 CYP19A1 UQCRH UST HMGCS1 UQCR10 ETHE1 MED21

Column: Table1.xls-Table_S2-Unnamed_82
Genes (29): MTHFD2L NDUFA12 LRP2 CYP1B1 HBB B3GAT2 ENTPD5 SDHC UGT2A3 TYMP ABHD3 CDK19 CH25H UGP2 UQCRFS1 CACNB3 MDH1 BCAN TPTE SDC3 OGDH OCRL GM2A PDE6B PFKFB3 ALDH1A1 MTHFS MYO5A SF3B2

Column: Table1.xls-Table_S2-Unnamed_83
Genes (29): CYP2C9 HIBADH UMPS PPARGC1B MMACHC AACS GLB1L NDUFA6 UGT2B28 UQCRC2 MIF NMNAT3 DPP4 LPGAT1 CNOT3 GNG4 EPM2A SULT1B1 SEC24B GPAT4 PDE7A FPGS MOSPD1 PGK2 PIK3R6 DPYD PSAP CD1D ATP5MC2

Column: Table1.xls-Table_S2-Unnamed_84
Genes (29): SGMS1 LARGE1 KHSRP NDST3 MOCS2 ENTPD8 UQCRC1 IMMT ENPP2 SLC27A2 MED7 PLA2G12A PGAM1 SMARCD3 PRPS1 PPP2R5D CYP27A1 AHCYL1 PIP4K2B SLC25A37 UCK2 GCDH PLA2G2F ERO1A NDUFA13 NANP NR1I2 AIMP2 CYP2C8

Column: Table1.xls-Table_S2-Unnamed_85
Genes (28): SLC25A32 GC PLA2G4D ZNF292 COXFA4 PSMA2 NCOA2 FASN CLPS SLC30A1 ALDH1B1 HGSNAT NEU4 HADH ADA NDUFB3 MED19 CES1 BPGM POLR1E GPD2 OXCT1 SFTPD MBOAT7 MDH2 ARSB XRN2 POLR3GL

Column: Table1.xls-Table_S2-Unnamed_86
Genes (28): SLC25A3 MT-ND6 ENTPD4 AGPAT3 ARSH TTPA ALDH3A1 CYP11A1 BPHL PAICS TYRP1 GNPDA1 NDUFB1 ABCB6 RPL6 GPCPD1 NOTCH2 NDST2 PTGR2 SLC27A5 TK1 STC2 ABCA4 FOLR2 PC KCNS3 CPT2 CGB8

Column: Table1.xls-Table_S2-Unnamed_87
Genes (28): MBTPS1 SLC6A8 NT5E SLC35B2 STARD7 GNAT3 NUP155 HEXA AMN CBLIF ATP6V1D RPL28 ENTPD6 RPLP0 CHST14 PARP6 MT-CO2 NDUFB2 SLC25A10 TPST1 SLC22A5 APOA2 PCYT1A PLAAT1 GNB2 TPMT SLC27A2 NT5C1A

Column: Table1.xls-Table_S2-Unnamed_88
Genes (28): CYP1A1 OSBPL1A CYB5A TK2 GCHFR VDAC2 PDHB SLC23A1 MED8 TRMT6 TFRC GNG12 ENTPD7 SLCO1A2 CERS1 FDX1 PGM2 PLA2G5 PGP MT-CYB NDUFA10 RPL19 POLR2B VAMP2 ACP6 SDC2 PPP2CA ADAMTS8

Column: Table1.xls-Table_S2-Unnamed_89
Genes (28): UCKL1 NCOA1 RCL1 CYP1A2 ACADM UPP1 TDO2 MT-ND2 NNMT INS GNS CYP19A1 GYS1 CPTP SLC5A6 MED27 PLD2 PSMD3 POM121 FUS NUDT12 ALPI CARM1 ADCY5 POLR3A CSGALNACT2 PFKFB4 NDUFAB1

Column: Table1.xls-Table_S2-Unnamed_90
Genes (27): ASPA COX7A2L HYAL1 HADHA MT-ND5 CD320 TXNRD1 CYP27A1 FASN RBP4 NUDT7 CDS1 SLC44A2 ACOX1 PDE6H PAPOLA GNG5 LBR NUP62 TOP1 GUSB ATP6V0E2 CYP1B1 ABCA1 TKTL1 ENTPD6 GH1

Column: Table1.xls-Table_S2-Unnamed_91
Genes (26): AKR1B1 TGFA MT-ND6 PDCD7 NUDT16 ENTPD5 POLR2A MED11 PSMD11 SULT6B1 EPOR DPEP3 NBN THSD1 LMBRD1 PNPLA7 GBE1 PLB1 GC ADCY6 PAOX MT-CO1 AOX1 TIMM17A GLB1 POM121C

Column: Table1.xls-Table_S2-Unnamed_92
Genes (26): ENTPD3 SRD5A1 IDH1 TNRC6B GNG7 PSME1 ATP6V1E1 CSPG5 LIPH NDUFA9 CYP2C9 CHST2 PNP ADAMTS7 PCTP PDE6G SLC67A1 PUS7 B3GNT2 SLC37A4 MT-ND3 INPP5K RPL34 MMADHC CPNE3 FABP1

Column: Table1.xls-Table_S2-Unnamed_93
Genes (25): CTRB1 LPIN3 NDUFA3 MT-ND5 PSME1 CYP4B1 ENTPD1 PARP9 ABCC5 PPARA TALDO1 MT-ND4 APRT ALDOB ACSL6 DIO2 CYP2C8 PHKA2 AADAT HAS2 ETNPPL MED30 DDHD2 CYP39A1 POLR2D

Column: Table1.xls-Table_S2-Unnamed_94
Genes (25): NT5C1B TPTE2 NDUFA7 NT5M PAPSS1 ABCA1 GAPVD1 HSD17B2 OSGEP PLD4 SLC25A12 STMN1 CTRB2 HS6ST2 SLC27A3 MT-ND1 PARP16 DCK SLC25A6 NCAPH2 DPM2 EBP RBP1 KCNG2 SEPSECS

Column: Table1.xls-Table_S2-Unnamed_95
Genes (25): IDH3G SDC1 GPX1 TPMT PPCDC AKAP5 NDUFA8 PDHX PEX11A SLC23A2 MGST3 ESD ACOX3 GPD1 MT-CO3 BPHL FASN GALE NT5C NSDHL CHST11 PEMT SCD5 POLR2C HNRNPC

Column: Table1.xls-Table_S2-Unnamed_96
Genes (25): GALE NME7 ODC1 MET ADCY8 RPS13 ADIPOQ MTMR2 UQCR11 FDX1 STAR PLAAT5 CBR4 GEMIN2 ACADVL SLC30A10 ATXN1 BTD NME1 COX20 DSEL PRKG2 NCOA2 ANGPTL4 PIK3C2B

Column: Table1.xls-Table_S2-Unnamed_97
Genes (25): PSMD9 PLAAT4 SLC2A1 NDUFA6 ADSL ADCY9 SLC23A1 MMAB MMUT CYP11A1 CA6 NUP50 THBS1 HSD17B14 CYP7A1 AK3 IDI2 GCLM LCT MFSD2A PLCB1 CAT SDHD ETFA HPSE2

Column: Table1.xls-Table_S2-Unnamed_98
Genes (25): B4GALT2 PLAAT2 AAAS NDUFS3 POLR1H BCAM AKT1 CYP17A1 PTGES2 DLD HPSE GPHN NEDD4 NME2 PLA2G4F TIMM9 CYP1A1 CYP19A1 NDUFV3 IRS2 ADCY6 ACHE DAO SIN3A ADRA2C

Column: Table1.xls-Table_S2-Unnamed_99
Genes (24): PTGES HBZ NDUFA7 NADSYN1 AGPAT2 AK7 IDH3A HCCS PSMD5 NUDT18 PGS1 ATP6V1E2 HSPG2 SLC6A12 KHK SBF2 CYP1A2 HSD17B12 RXRG POLR3K AKR1A1 CSPG4 NPAS2 GNG2

Column: Table1.xls-Table_S2-Unnamed_100
Genes (23): B4GALT6 CYP1B1 AR MT-ND4 ACKR1 B4GALT1 DPEP3 SERINC1 HDAC3 NUP188 SCO2 TM7SF2 KCNJ11 ADCY7 ALDH1L1 CEPT1 TIMM8B LPCAT2 SLC22A13 EPHX1 PLA2G1B B4GAT1 HSD17B12

Column: Table1.xls-Table_S2-Unnamed_101
Genes (22): FADS1 MMUT ATP6AP1 CRLS1 DLST PPP1R3C PRKAR1B RPS12 CHST2 ARF3 ADAMTS14 PARP14 ADCY5 ARNT2 RPS18 MT-ND4L CYP4B1 PSMD9 BMP6 MBOAT1 SEC24D EFNA3

Column: Table1.xls-Table_S2-Unnamed_102
Genes (22): GMPS ISCA1 MGST3 LHX9 GOT1 AKR1C2 MT-ND2 IDH1 THRSP PC LPIN1 LCLAT1 CHST1 FMO1 ESRRA GPC3 CACNA1E AGXT2 TIMM13 SERPINA6 SPTLC1 CDC5L

Column: Table1.xls-Table_S2-Unnamed_103
Genes (22): UQCRQ ADCY10 NUP43 MMAA COX6B2 LRP12 CERS4 ARNT PNPLA8 PDZK1IP1 AGPAT1 LIPE PHOSPHO1 SAR1B MED16 PSMD8 B3GALT6 KDELR3 LUM NMNAT1 RARS1 AOC3

Column: Table1.xls-Table_S2-Unnamed_104
Genes (22): UROD NAPRT HNRNPM POLR3K KERA ABCB7 ACSL1 TALDO1 EFHC1 PPA1 HGD PITPNM2 SLC44A5 PTDSS2 SLC19A1 CHD9 GGPS1 H4C3 B3GNT4 VAMP2 EPHX1 B4GALT4

Column: Table1.xls-Table_S2-Unnamed_105
Genes (22): GPC5 OSBPL8 PDSS1 CPT1A TBL1XR1 LPCAT4 FMOD VDAC1 CHAC2 LSS ICAM4 POLR1B MMAB OLAH IDH2 DPYSL4 GNG10 MT-ND3 PCCA SELENOI RPL24 POLR2E

Column: Table1.xls-Table_S2-Unnamed_106
Genes (22): INS FDPS PITPNM3 SHMT1 HADHB ABHD10 B3GNT3 ATP5MG ACOXL PLAAT3 VLDLR SF3A1 KMT5A MOCOS PSMD14 HS3ST2 IDI1 MED14 COX4I2 PNP CYP11A1 GSTO1

Column: Table1.xls-Table_S2-Unnamed_107
Genes (22): PNPLA2 RPS15 MED12 PTGS1 AASDHPPT CD44 CHST3 SNRPD3 CHST13 ADAMTS17 PHB2 GPAT3 CH25H MTHFR RRM2B CYP11B1 CYP2U1 SLC26A1 ADD1 MT-ND1 UBE2L6 ACACA

Column: Table1.xls-Table_S2-Unnamed_108
Genes (22): SGSH ATP5MG MARCKS PTS FTCD DECR1 GLS MIF DBI SP1 CYP4V2 PMM2 CRAT PARP10 CPNE7 FDXR ABCA5 PFKFB2 PIK3C2G PES1 AGL PDE1A

Column: Table1.xls-Table_S2-Unnamed_109
Genes (21): TPO CPT2 PLD6 SULT2B1 CHPF DHFR2 UGT3A1 ACOT7 ADAMTS18 POLR2J2 TFIP11 ADD2 CHST15 SUCLA2 SOX9 MMAA ETNK1 RXRA ATP6V0E1 PMVK SUCLG2

Column: Table1.xls-Table_S2-Unnamed_110
Genes (21): PRXL2B DDIT4 PARP8 SCD GOT2 PPARA BMP2K SNU13 SDC4 CYP8B1 TMEM86B HPRT1 CYP39A1 GALNS ODC1 CPOX SOAT2 NDUFA11 ALB MTMR6 EXT1

Column: Table1.xls-Table_S2-Unnamed_111
Genes (21): CBR1 BGN SHMT2 POLR2F NDUFB10 TFCP2L1 PCK1 IDUA DLAT MIGA1 NADK2 PCTP PAOX BPGM GART STARD4 SLC25A12 G6PC3 HSD3B7 CYP4A11 SMS

Column: Table1.xls-Table_S2-Unnamed_112
Genes (21): CLCN3 ADAMTS10 SLC35B3 THEM4 PAPSS1 GSTO1 CBR3 MVD CASP6 PITPNB NDUFS8 RTCB MTF1 PIK3R5 DARS1 NR0B2 TECR RNLS PANK1 HS3ST4 ATP6V1H

Column: Table1.xls-Table_S2-Unnamed_113
Genes (20): GLYAT CYP7A1 HSPG2 MED15 GPC6 TCN2 NDUFB2 DGAT2L6 NDUFC1 KYNU POLDIP3 GLCE SLC44A3 NTHL1 NUP153 PAPSS2 NCOR2 ACOX1 ENPP3 E2F2

Column: Table1.xls-Table_S2-Unnamed_114
Genes (20): THOC5 SLC52A2 NDUFC2 PLA2G6 CHST6 ACOX2 GGT5 NMNAT2 GOT2 HAGH ALOX15 NT5M ADAMTSL4 FDX1 RPL22 COPB2 PI4KB TXNRD1 CIDEA MAT1A

Column: Table1.xls-Table_S2-Unnamed_115
Genes (20): RPS27A CYP4A22 TPK1 LRP8 HADHA PIP5K1A IDI1 ACSS1 SRM DSC2 NCOA6 KDM7A GGT1 HS6ST3 DGAT1 HS3ST3B1 NDUFS1 APOBEC3H ADCY4 FASN

Column: Table1.xls-Table_S2-Unnamed_116
Genes (20): SERPINA6 ATP6V1C1 IMPDH1 AADAT THSD7B PCYT2 NUP85 ACOT11 OPTN HYAL3 SLC25A1 PANK4 CYP2U1 HS6ST2 ENPP1 NDUFV2 RPL3 CTH SREBF2 ARF1

Column: Table1.xls-Table_S2-Unnamed_117
Genes (20): CHP1 GPAT2 IMPDH2 CDK1 PRSS1 AGMAT ST3GAL3 MUC4 RXRB MBOAT2 NDUFB6 SLC26A2 PRKAA2 FABP6 REEP6 APOA2 PLA2G3 MAOB RAP1GAP ZMAT5

Column: Table1.xls-Table_S2-Unnamed_118
Genes (20): UGT1A9 ADAMTS16 PLA2G4E NAXD POLR3H HLCS PLOD1 NUP214 HSPH1 CYP2D6 NAT2 ELOVL6 ETNK2 NDUFS4 NDUFB4 AGRN MAPKAPK2 PHF5A MTR CTNS

Column: Table1.xls-Table_S2-Unnamed_119
Genes (20): NDUFB7 DHFR PDXK UGT2B4 AHRR PLA2G2A STARD5 KMO POLR2J3 APEX1 PRELP PLEKHA6 NFE2L1 OMD HPGDS UQCR10 SBF1 SDC2 TRMU ADAMTS19

Column: Table1.xls-Table_S2-Unnamed_120
Genes (19): PRMT5 FLAD1 ELL2 POLR1A HPGD GMPPB CYP7B1 ETFDH NFS1 CHSY3 RPS25 CHKB PLA2G2E HEMK2 NDUFV1 MMUT NSDHL IDUA RAB5A

Column: Table1.xls-Table_S2-Unnamed_121
Genes (19): NDUFB8 ADIPOR2 DHCR7 PSMC6 ARG1 PAPSS2 ELOVL7 GLYATL2 NCAN OSBPL10 SLC2A1 GPX4 CTRC POLR3B MCAT PAXIP1 SLC5A8 GPC3 LIPI

Column: Table1.xls-Table_S2-Unnamed_122
Genes (19): SDC3 NSDHL ARSA SLC35B2 PDHX PLA1A DLST GPC2 PGLS THTPA ACSL4 AGPAT1 NDUFS6 PIGQ ACSL6 GUCY1B1 NOTCH1 ARV1 PSMA3

Column: Table1.xls-Table_S2-Unnamed_123
Genes (19): PIK3R1 STARD6 NAXE FUT5 SNW1 CBR3 MFN2 ALDH6A1 NDUFB9 PKLR ACSS1 RARS1 ACACA MID1IP1 SLC44A4 KLF3 CYP17A1 HEXA TSPO

Column: Table1.xls-Table_S2-Unnamed_124
Genes (18): HS3ST5 EPB41 HSD11B2 MTHFD2L CSNK2B GUCY2C CYP3A4 AIFM1 GOT1 NDUFS5 SLC16A3 FBP2 TNFAIP8 FAAH2 SRSF5 MTMR3 ENO3 B3GAT3

Column: Table1.xls-Table_S2-Unnamed_125
Genes (17): PNPLA5 SLC25A2 UBC ACAA2 LAMP2 PLB1 CYP2C19 AWAT2 IDH3G PSMC1 CYP3A7 SLC35D2 CPNE1 GLRX SEC24C ENTPD4 NDUFS2

Column: Table1.xls-Table_S2-Unnamed_126
Genes (17): LGALS1 CYP11B1 NDUFB4 LIAS STARD10 TMEM9B G6PC1 HACD1 SRD5A3 MIGA2 ETFB MAT1A NMNAT3 PKM CHD9 PSMB5 PNPLA3

Column: Table1.xls-Table_S2-Unnamed_127
Genes (17): PABPN1 SLC25A17 METAP1 FDXR SDC3 EXT2 PISD GUCY1A1 TBL1XR1 CHSY1 EZH1 COX11 INPP5E RPL21 ACSF2 NDUFS3 MOCS2

Column: Table1.xls-Table_S2-Unnamed_128
Genes (17): MTMR12 PLA2G4B ALDOA ADAMTS12 CTSB ECHS1 NUP210 CYP4A22 CYP11B2 EP300 DPEP2 NDUFB5 PDSS2 HDLBP RPL5 PRORP GUK1

Column: Table1.xls-Table_S2-Unnamed_129
Genes (16): COL5A1 CERK MMAA PMPCA AKR7A3 NOS3 ACAA2 BCAN ATG4A CYP8B1 PIP4K2A PSMA6 ACSM3 GUCY2F CYC1 SARDH

Column: Table1.xls-Table_S2-Unnamed_130
Genes (16): DBH GPD1L SP1 PSME2 RPIA SLC25A32 LYVE1 ATP6V0B ADK BPNT1 MFHAS1 COX11 GPX4 CLDN9 ABHD4 LTC4S

Column: Table1.xls-Table_S2-Unnamed_131
Genes (16): HPGDS D2HGDH PLA2R1 FOLR2 TFF3 MYL4 AMD1 CYP2R1 SLC37A2 DDHD1 NUS1 CSTF1 COX15 ITPA ECI1 SLC25A5

Column: Table1.xls-Table_S2-Unnamed_132
Genes (15): GNS RAE1 MTRR STC1 SPTLC2 RNF19A ADAMTS1 LPCAT1 POLR1C DLST AMN RXRA CMBL ACOX2 ADSL

Column: Table1.xls-Table_S2-Unnamed_133
Genes (15): COX15 URAD CYB5A ADAMTS5 INSIG1 GDPD1 PRPF6 RPS10 SUCLA2 CHST5 PPT2 BTG2 KIF20A ALDH1A1 LGMN

Column: Table1.xls-Table_S2-Unnamed_134
Genes (15): FASN CYB5A PSMA7 PPARA SLC11A2 CYP2C19 SDHA SLC10A1 STAB2 POLE4 GYS2 NNMT GNMT AGPAT5 CYP2U1

Column: Table1.xls-Table_S2-Unnamed_135
Genes (14): SLC26A2 CPNE6 NNMT ELOVL6 EEF1E1 PI4K2A SLC37A4 ADIPOR1 ALAS1 CRNKL1 AKR1C1 RRM1 COQ7 CHST12

Column: Table1.xls-Table_S2-Unnamed_136
Genes (15): SUMO2 POLR3D SEC23A NOP56 LHPP OSTC PTDSS1 ACSM1 ASNS NUP42 ADAMTS3 SLC25A4 GOT2 CYP4F11 VKORC1

Column: Table1.xls-Table_S2-Unnamed_137
Genes (15): CYP4F22 SDHC RNMT GLYATL1 DCUN1D1 TRIB3 RPL23 ABHD3 ADAMTSL3 GLUL RRM2 CPT1A CD320 MTF1 HS6ST1

Column: Table1.xls-Table_S2-Unnamed_138
Genes (15): PSMF1 ACOT12 GDPD5 ALDOB ALDH1L1 SLC34A2 RIOK3 CSNK2A1 NT5C3A NASP LMBRD1 AKR1C3 SLC25A20 UGT1A6 CYP4A22

Column: Table1.xls-Table_S2-Unnamed_139
Genes (15): DCAF10 GPAT4 HSD17B11 MMADHC CSTF2 PDE8B ACSM6 ACAN MTRR PSMB2 PPP2R1B GABARAPL1 DPEP2 AURKA CDS2

Column: Table1.xls-Table_S2-Unnamed_140
Genes (15): CYP21A2 POLR3GL ACOT8 ASL KHK PSMD10 B3GNT3 PLA2G2F COX17 CTRB1 AQP7 CYP2S1 YPEL5 ADAMTS4 PCCA

Column: Table1.xls-Table_S2-Unnamed_141
Genes (15): LUZP4 SEC14L1 ECHS1 CYP1A1 GPX2 NT5E CYB5R3 AKR1C4 VAPA SYNJ1 GGT6 ALG8 ISG20 CTRB2 GLCE

Column: Table1.xls-Table_S2-Unnamed_142
Genes (15): NPR2 HLCS TOMM22 NCOA6 PLA2G4D LDHC LPIN2 SEM1 CYP7A1 SDC2 ACBD7 PRDX6 NDST4 USP15 PQBP1

Column: Table1.xls-Table_S2-Unnamed_143
Genes (15): NPR1 RIOK3 ACSF3 MPST NUP93 UGT3A2 ACAT1 STS NUP54 ERP29 SREBF2 SPON2 AGPAT3 FASN ARPP19

Column: Table1.xls-Table_S2-Unnamed_144
Genes (15): POLR2C PCYT1A GSTM4 CENPA SIDT2 HSD3B1 PAPSS1 ACOT4 MRPS11 TST H2AZ1 TBL1X PDE10A BTD GNE

Column: Table1.xls-Table_S2-Unnamed_145
Genes (15): SLC25A20 MAT2A HOMER1 ACP6 ATP6V0C GAPDHS LUM ABCD1 PSMD7 ENTPD6 FOXJ2 IVD ADAMTS13 HSD3B2 SLC23A1

Column: Table1.xls-Table_S2-Unnamed_146
Genes (15): GPHN PSMA1 PLPP6 TIPE2 TCEA1 ENTPD2 KERA UGP2 CYP11B1 BIK PDK4 DHCR24 BMX ALOXE3 GSPT1

Column: Table1.xls-Table_S2-Unnamed_147
Genes (15): TPST1 FDXR GAD2 POP1 VEZF1 ALOX12B AKR1B15 TIMM10 MTMR8 CYB5A ENTPD5 NUP58 ALPI NADSYN1 BBOX1

Column: Table1.xls-Table_S2-Unnamed_148
Genes (14): ERI1 CDS1 SLC22A13 TPH1 AMACR PTPRG HAX1 GSTA4 ALOX15B LPIN2 SDC3 ENTPD3 LDHA SORD

Column: Table1.xls-Table_S2-Unnamed_149
Genes (15): COG2 ECI1 UGT2B7 CDO1 NUDT5 PTPN13 MAN2C1 FDX2 IL4I1 ADAMTS9 PCYT1B CYP8B1 PC HNRNPL COQ2

Column: Table1.xls-Table_S2-Unnamed_150
Genes (14): ACBD4 ACACA MRPL11 GYG1 TP53INP2 AANAT PARP14 SNRNP70 MTMR14 IL13RA1 GALNS GLA NAT1 ENTPD1

Column: Table1.xls-Table_S2-Unnamed_151
Genes (15): RFT1 ACOT1 ERCC2 SRD5A2 PFAS CYP4F11 PDHA1 PC NOL3 RPS4Y1 PLB1 CDR2 G6PC3 GDPD3 FXN

Column: Table1.xls-Table_S2-Unnamed_152
Genes (14): VAC14 SBSPON LIPH GAMT NT5C1B RAP1GDS1 MRPS12 SF3A2 CYP4F2 PFKL CLDN3 NMNAT1 CCND3 CYP4F22

Column: Table1.xls-Table_S2-Unnamed_153
Genes (14): SMPD3 SLC25A38 ARNT2 COX10 SLC19A1 AGRN HGSNAT CEL APRT PGD ETNPPL TRMT1 SAT1 RXRA

Column: Table1.xls-Table_S2-Unnamed_154
Genes (14): ENPP6 HSPG2 TENT5C POP4 RHOT1 CLN6 PCCA CYP4F8 BLVRA CYP7B1 RPL36 PRPS1L1 ADAMTS15 PLA2G15

Column: Table1.xls-Table_S2-Unnamed_155
Genes (14): ACAA1 CES3 INPPL1 PRKACB ASS1 FBXO34 FA2H RPS16 TXN LPL SERINC1 AMN PPAT CYP4F3

Column: Table1.xls-Table_S2-Unnamed_156
Genes (14): PAM CYP4A11 PIP4P1 PNLIP ACADSB CES2 NME7 PKLR FBL BMPR1B BACH1 CD320 MLYCD SLC6A8

Column: Table1.xls-Table_S2-Unnamed_157
Genes (14): NT5C ABCA3 IDO1 RPS27A LDHB NR3C1 POLR2I ABCC1 ADH6 RDH11 SHMT1 PLD4 HACD4 CAPN5

Column: Table1.xls-Table_S2-Unnamed_158
Genes (14): LMBRD1 PIP4K2C ALLC MTHFR PKP2 PSME3 ENO2 HNRNPUL1 SLC26A1 UBE2I AKR1C3 MRPS30 AQP3 TRMT112

Column: Table1.xls-Table_S2-Unnamed_159
Genes (13): MGAT2 POLR1H MTMR10 CDIPT MDH2 ABCB6 RPL27 SULT1B1 RPS19 TRIM58 THEM5 ATP1B1 PARP10

Column: Table1.xls-Table_S2-Unnamed_160
Genes (12): GPD1 ACSBG1 LMO2 DHFR2 DCN UGT2A1 ACSL5 BDH2 CKMT2 PPP2R1A CHST7 MMADHC

Column: Table1.xls-Table_S2-Unnamed_161
Genes (12): SFTPC GMPPA PLAAT5 DECR1 PDHA1 SLC25A12 PRPF31 GPC5 PICALM GSTA3 PRPS1 SLC22A5

Column: Table1.xls-Table_S2-Unnamed_162
Genes (12): GPC3 RAB4A BPNT1 OPLAH CYP8B1 NCOA4 MCCC2 SFTPB RPL18A SQLE TIMM50 ELOVL2

Column: Table1.xls-Table_S2-Unnamed_163
Genes (12): CSGALNACT1 MFSD2A CYP11B2 CHST14 GDE1 MRPL34 SLC6A11 DDX49 MTMR9 ANG SHMT2 ECI2

Column: Table1.xls-Table_S2-Unnamed_164
Genes (12): GPR87 SDC2 GPC6 SUGP1 SLC6A9 CYP8B1 AWAT1 SCLY ASAH1 ISCA1 PLA2G4F TKFC

Column: Table1.xls-Table_S2-Unnamed_165
Genes (12): INPP5D EEFSEC MUC15 GSTA5 B3GAT3 NNT MRPL35 RNLS LHB GAL3ST1 CPT1B SMG9

Column: Table1.xls-Table_S2-Unnamed_166
Genes (12): TCN2 ALDOA ARHGEF12 ACOT6 DDC MED25 DCXR IDH1 PLEKHA2 ACSM5 ALDH7A1 HSPB1

Column: Table1.xls-Table_S2-Unnamed_167
Genes (12): BTD UBC PPP2R5B TECRL NT5E AGPAT2 SLC52A2 RIDA ACSM2A HSPA9 BUD31 MED26

Column: Table1.xls-Table_S2-Unnamed_168
Genes (12): HACD2 AKR1C1 IDH1 PLA2G1B CYP2R1 C3 RBM28 MUC17 SERINC3 PLD3 MRPL15 EXT2

Column: Table1.xls-Table_S2-Unnamed_169
Genes (12): MRPS15 PYGL LSM5 CYP4F2 LTC4S AGRN G6PC2 MUC3A MARCHF2 DMGDH MTM1 PIAS4

Column: Table1.xls-Table_S2-Unnamed_170
Genes (12): CYP4F12 UCP2 TOMM70 PFKM PIK3CD GUSB AKR1C3 NDUFV3 PSMA2 BHMT2 PRKD2 NUDT19

Column: Table1.xls-Table_S2-Unnamed_171
Genes (11): NDST3 TPK1 GLB1 ELAVL2 RANBP2 PTEN PLIN3 TCIRG1 LARS1 SYNJ1 ACBD6

Column: Table1.xls-Table_S2-Unnamed_172
Genes (12): RXRA RPIA UBB GPX1 FN3K EXOSC3 ISCU TSHB SULT2A1 PPP2CB MBOAT1 VKORC1L1

Column: Table1.xls-Table_S2-Unnamed_173
Genes (12): CYP4F8 HS2ST1 ABCG2 PLA2G4C LCLAT1 POLR2F C1GALT1C1 LRP10 RPS15A ACAD11 PSMC4 TRDMT1

Column: Table1.xls-Table_S2-Unnamed_174
Genes (12): RPL28 AMACR TPBG PLEKHA4 DAAM1 MUC7 HS3ST3A1 PHOSPHO1 BCO2 CYP4F3 PSAT1 NQO2

Column: Table1.xls-Table_S2-Unnamed_175
Genes (12): ENPP1 PTDSS2 NDUFC2 SDS AGPAT4 CYP4A11 RPL19 CHST9 GAA DECR2 PIK3R2 TGFBI

Column: Table1.xls-Table_S2-Unnamed_176
Genes (12): CCDC28A HTD2 NUP205 PAH CYP26C1 CGA AKR1B10 MRPS22 LPCAT4 PIK3CG PSMD3 GALK2

Column: Table1.xls-Table_S2-Unnamed_177
Genes (12): POR SLC26A2 ADH1A CTH CYP4F22 AKR1C4 GMPS CASC3 GLS2 PON3 PLAAT3 ACACA

Column: Table1.xls-Table_S2-Unnamed_178
Genes (11): PON2 KIF2A NUP88 MAOA DPAGT1 ACP5 ATP6V0E1 CALM1 FUT6 GLUL RUFY1

Column: Table1.xls-Table_S2-Unnamed_179
Genes (11): PHYH EPRS1 ADH7 FTSJ3 PNPLA2 SLC10A3 HK1 CAV1 APOM CACNA1H ALG14

Column: Table1.xls-Table_S2-Unnamed_180
Genes (11): MUCL1 SULT1A1 MPC1 PHKG2 UTP6 CPNE7 PRSS1 PSMB7 ALDH6A1 ANKZF1 PLEKHA8

Column: Table1.xls-Table_S2-Unnamed_181
Genes (11): RPL35 ADH1B CIRSR CYP7B1 B3GNT7 PLD6 SAP30 GPC2 GPI MOGAT3 DDX5

Column: Table1.xls-Table_S2-Unnamed_182
Genes (11): SEC13 RBCK1 RBM5 AFG3L2 PSMD11 ADAMTS20 NAXD TMEM86B NRF1 UGT2B15 GRHPR

Column: Table1.xls-Table_S2-Unnamed_183
Genes (11): HSD17B10 RPS6 ST3GAL2 DAG1 DHFR AHR ELF3 HTRA2 SULT1A2 EFTUD2 MIGA1

Column: Table1.xls-Table_S2-Unnamed_184
Genes (11): CSPG4 CYP2B6 PITPNB RPL34 PRKAG2 SQOR IGSF3 APOC2 SLC35B2 CASP7 RPE

Column: Table1.xls-Table_S2-Unnamed_185
Genes (11): PTGR1 GAR1 RPLP1 BTRC TIPE3 PC B4GALT4 PRDX3 NFS1 ACAN CYP2F1

Column: Table1.xls-Table_S2-Unnamed_186
Genes (11): B4GALT5 DUOX1 MUC13 DEPDC1 PIP5K1B GSTK1 PGLS DGAT2L6 SLC5A8 DHX15 MGST3

Column: Table1.xls-Table_S2-Unnamed_187
Genes (11): CYP2A13 SLC66A2 B4GAT1 PTGDS PFKFB1 RRAGD HSPA8 HTRA2 THTPA PLA2G6 KYAT3

Column: Table1.xls-Table_S2-Unnamed_188
Genes (11): PCCA IER3 PHYH B4GALT3 PUS3 ACACA UGT2B17 DGAT1 SDCBP DBT BCKDHA

Column: Table1.xls-Table_S2-Unnamed_189
Genes (11): LRP10 CUBN ALDH9A1 ADPGK LRPPRC GPIHBP1 DCPS INPP5J DOLK RPS24 ADH5

Column: Table1.xls-Table_S2-Unnamed_190
Genes (10): PRPF19 HK2 SULT1C4 DLD RETSAT NEK7 PLEKHA1 TIPE1 B3GALT6 PAPSS1

Column: Table1.xls-Table_S2-Unnamed_191
Genes (10): ARL2BP ACBD5 ECH1 CYP2A7 SLC37A1 TPH2 MUC20 PCYT2 MERTK DDX6

Column: Table1.xls-Table_S2-Unnamed_192
Genes (10): ENDOD1 PIP5K1C ADH4 MTMR4 TALDO1 GCLC AMDHD1 RPS13 RHOT2 G6PD

Column: Table1.xls-Table_S2-Unnamed_193
Genes (10): BAX SULT1C2 MAN1B1 FKBP4 P4HA2 SDSL NUP98 KPNB1 GPAT2 ST6GALNAC6

Column: Table1.xls-Table_S2-Unnamed_194
Genes (10): MTRF1 CYP21A2 SUOX HK3 GTF2H1 ADAMTSL1 HTATIP2 SOD1 MED13 PLA2G4E

Column: Table1.xls-Table_S2-Unnamed_195
Genes (10): PAPSS2 CSAD PLA2G2A MED24 MPI HS3ST6 MED31 PSMD9 GLUD1 SLC7A11

Column: Table1.xls-Table_S2-Unnamed_196
Genes (10): KHNYN DUOX2 CES1 SUPV3L1 PLA2G2E HSD17B1 AK3 OPLAH MAGOHB SDC3

Column: Table1.xls-Table_S2-Unnamed_197
Genes (10): B3GALT2 MBOAT2 XYLT2 GTF2H3 HDC GRPEL1 ALOX12 LIPI DPM3 GLYATL3

Column: Table1.xls-Table_S2-Unnamed_198
Genes (10): ABCC3 AGL NUP107 AKR7L ARTN PDP1 ATP6V0A1 PIK3R4 CYP11B2 GCSH

Column: Table1.xls-Table_S2-Unnamed_199
Genes (10): RPL3L NUP35 CAST PPIA INPP5F GPC5 ALDH6A1 GSTM2 CNOT2 DHRS7B

Column: Table1.xls-Table_S2-Unnamed_200
Genes (10): KRR1 INPP4B MUC16 GNPDA2 AGPAT1 SULT1A4 OAT CHST4 TYR RPS2

Column: Table1.xls-Table_S2-Unnamed_201
Genes (7): UGT2B11 NOP2 GLB1L PNMT SGSH PPARGC1A SLC44A4

Column: Table1.xls-Table_S2-Unnamed_202
Genes (7): PSMB6 GYG1 APOBEC1 CSNK2B EXT1 SC5D AS3MT

Column: Table1.xls-Table_S2-Unnamed_203
Genes (7): OSBP RPS11 ACSM4 SRSF9 BGN TKT SACM1L

Column: Table1.xls-Table_S2-Unnamed_204
Genes (7): RPL13A UGT1A5 ALG12 CPT1A CPNE1 NDST3 RNGTT

Column: Table1.xls-Table_S2-Unnamed_205
Genes (7): UGT1A9 PGAM2 MAPK14 STARD10 APOA5 RPL11 GPC6

Column: Table1.xls-Table_S2-Unnamed_206
Genes (7): CHST6 SRSF3 PTPMT1 PISD UGT1A1 AZIN2 PHKG1

Column: Table1.xls-Table_S2-Unnamed_207
Genes (7): PRKACG PITPNM1 RPS8 PI4KA NEU1 UGT1A8 RPS12

Column: Table1.xls-Table_S2-Unnamed_208
Genes (7): UGT1A10 PSMA5 MUC6 HBS1L CHKA PLA2G4B ALDH1A1

Column: Table1.xls-Table_S2-Unnamed_209
Genes (7): MC2R TPTE BYSL UGT1A3 ALDH9A1 HGSNAT MVK

Column: Table1.xls-Table_S2-Unnamed_210
Genes (7): PIK3R6 GSTA1 PTGES3 THG1L FBP1 SFTPA2 OAZ3
